Source: Rummagene, which extracts columns of genes from supplementary tables. Genes are given as human symbols even where the study used another organism, and not in the table's order.

Genes (8): CD34 CCL2 SERPINE1 TNF IL6 PTPRC CD14 IL1B
Column: nihms631044.nxml--Unnamed_0
Caption: aspirated adipose tissue in mRNA of inflammatory cytokines (IL-6, IL-1, TNF, MCP1) or PAI-1 (**Table 1**)  Inflammatory cytokine mRNA, flow cytometry cell characterization, and cellular senescence in adipose tissuemRNA (relative to calibrator)IL-6IL-1TNFMCP1PAI1Flow Cytometry (% SVF cells)CD14CD45CD34Cellular Senescence (%)SA-β-gal

Paper: PMC4400182
